Paper: PMC13511782
Source: Rummagene, which extracts columns of genes from supplementary tables. Genes are given as human symbols even where the study used another organism, and not in the table's order.

Column: v1.xml-Table_3-Before_Surgery_vs_2_Years_Post-Surgery
Genes (20): ACSS3 ACVR1C ALCAM BMP2K C1orf162 CD248 CD68 CXCL16 FPR3 GAS2L3 GLUL HMOX1 MSR1 NCKAP1L NLN NPL PLA2G7 PSAP PTPN13 TFEC

Column: v1.xml-Table_3-Unnamed_6
Genes (19): ALCAM ARPC5 C1orf162 C5AR1 CD86 CHST11 CLEC7A CTSS IL18 IL1RN LAPTM5 LCP1 MSR1 NPL PLA2G7 PPT1 TIMP1 TLR8 VAMP8
